Paper: PMC3799576
Gene lists read by software from the paper's tables and supplementary files (Rummagene). Names were converted to human gene symbols, whatever the organism studied; row order is not kept.

Column: emmm0005-1502-SD5.xlsx-MDAMB231_GSA_genescores_txt-Unnamed_1
Caption: have higher CD24 than most ER negative cultures (Fig 1A (right) and Supporting Information **Fig S1**
Genes (244): AASDH, ADAMTS1, ADD3, ANGPTL4, ANKRD1, AOX1, ARHGEF10, ARID1B, ATAD2, ATP6V1G1, B3GALT4, B4GALT6, BAMBI, BMP7, BUB1B, BUB3, CA2, CA4, CABLES1, CACNA2D1, CAPZA2, CAVIN3, CCN2, CDC14B, CDC7, CDK14, CDK17, CDKN1A, CDYL, COL12A1, COL13A1, COMMD3, COMMD7, CPT1A, CRADD, CRIPTO, CSF3, CXCL1, CXCR4, DDX10, DHDDS, DHRS3, DKK1, DLL1, DPH6, DPPA4, DPYSL2, DPYSL3, DTNA, DTX2, DUSP1, DUSP12, DUSP6, ENPP2, EOMES, EPHA1, EREG, EXOSC9, FARSA, FBXW11, FEZ1, FGF2, FGF5, FGFR1, FGFR2, FHL1, FN1, FOXO1, FRAT2, FSCN1, FST, FUS, FYN, FZD10, GJA1, GNG10, GNPTAB, GRHL2, GTPBP3, GTSE1, H2AC6, H2AJ, H2BC9, HAS2, HBEGF, HES1, HES2, HES3, HES4, HES6, HES7, HESX1, HEY1, HEY2, HEYL, HFE, HHEX, HMG20A, ICMT, ID1, IER5L, IFI16, IL11, IL15, IRX2, JADE1, JAG1, JARID2, JPT1, JUP, KAT6A, KCNN2, KDM3A, KDR, KHDRBS3, KIAA1143, KIF15, KLF5, KLHL5, KRT81, KYNU, LAMA4, LARGE1, LEFTY2, LHPP, LINGO1, LRAT, LRFN3, LRRC20, LRRN1, LTBP1, MAML1, MAN1A1, MAN2C1, MCAM, MED12, MFNG, MITF, MLLT10, MMP1, MRPS18B, MSC, MTM1, NAALAD2, NANOG, NAP1L3, NCF2, NEBL, NEDD4L, NFE2L3, NOTCH3, NUCKS1, OBSL1, OGA, OLFML3, ORC1, PARG, PDCL, PELI1, PFN2, PHF8, PIPOX, PLOD2, PLPP1, PNISR, POLR3G, POU5F1, PPP2R1B, PPP2R3A, PRDM14, PRPF38A, PRR11, PTGS2, PTK7, PTPN2, RAB5A, RAD54B, RASGRF2, RBM22, REST, RIC8B, RIF1, RMND5A, RNF24, ROR1, RPS18, RPS3A, SALL1, SELENOP, SET, SFRP1, SFRP2, SGMS1, SIX2, SKIL, SLC44A1, SLC4A7, SMARCAD1, SNRPN, SOCS2, SOS1, SOX2, SOX4, SPAG9, SPAST, SPP1, SPRED1, SRGN, SRSF4, ST3GAL6, STAT3, SULF1, TAF12, TAL1, TALDO1, TBL1XR1, TCF20, TCF7L1, THBS2, TIMM23, TLE3, TNC, TNKS, TNRC6A, TOP2A, TRIM22, TRIM24, TRMT1, TSC22D1, UBE2D3, UBR5, UFM1, URM1, USP44, USP7, VCAM1, VPS52, WDR36, YJU2, ZEB2, ZFP36L1, ZIC1, ZIC2, ZIC3

Column: emmm0005-1502-SD5.xlsx-DT22_GSA_genescores-Unnamed_1
Caption: have higher CD24 than most ER negative cultures (Fig 1A (right) and Supporting Information **Fig S1**
Genes (187): AASDH, ADD3, ANGPTL4, ANKRD1, ARID1B, ATAD2, ATP6V1G1, B3GALT4, B4GALT6, BAMBI, BMP7, BUB1B, BUB3, CA2, CA4, CABLES1, CACNA2D1, CAPZA2, CAVIN3, CCN2, CDC14B, CDC7, CDK14, CDK17, CDYL, COL12A1, COL13A1, COMMD3, COMMD7, CPT1A, CRIPTO, CSF3, CXCL1, DHDDS, DHRS3, DKK1, DPH6, DPPA4, DPYSL2, DPYSL3, DTNA, DUSP12, DUSP6, ENPP2, EOMES, EPHA1, EREG, EXOSC9, FBXW11, FEZ1, FGF2, FGFR1, FGFR2, FOXO1, FRAT2, FSCN1, FUS, FZD10, GJA1, GNG10, GNPTAB, GRHL2, GTPBP3, H2AJ, HAS2, HBEGF, HESX1, HHEX, HMG20A, ICMT, ID1, IER5L, IFI16, IRX2, JADE1, JARID2, JPT1, JUP, KAT6A, KCNN2, KDM3A, KDR, KIAA1143, KIF15, KLF5, KLHL5, KRT81, KYNU, LAMA4, LARGE1, LEFTY2, LHPP, LINGO1, LRAT, LRFN3, LRRN1, LTBP1, MAN1A1, MAN2C1, MED12, MLLT10, MMP1, MSC, MTM1, NAALAD2, NANOG, NEBL, NFE2L3, NUCKS1, OBSL1, OGA, OLFML3, ORC1, PARG, PDCL, PELI1, PHF8, PIPOX, PLOD2, PLPP1, PNISR, POLR3G, POU5F1, PPP2R1B, PPP2R3A, PRDM14, PRPF38A, PRR11, PTGS2, PTPN2, RAB5A, RAD54B, RASGRF2, RBM22, REST, RIC8B, RIF1, RNF24, ROR1, RPS18, RPS3A, SALL1, SELENOP, SET, SFRP1, SFRP2, SGMS1, SKIL, SLC44A1, SMARCAD1, SNRPN, SOX2, SPAG9, SPRED1, SRSF4, STAT3, SULF1, TAF12, TAL1, TALDO1, TBL1XR1, TCF20, TCF7L1, THBS2, TIMM23, TLE3, TNC, TNRC6A, TOP2A, TRIM22, TRIM24, TSC22D1, UBE2D3, UBR5, UFM1, URM1, USP44, USP7, VCAM1, VPS52, WDR36, YJU2, ZEB2, ZFP36L1, ZIC1, ZIC2, ZIC3
